Paper: PMC5363827
Gene lists read by software from the paper's tables and supplementary files (Rummagene). Names were converted to human gene symbols, whatever the organism studied; row order is not kept.

Column: pone.0174032.s008.xlsx-Top_Hit_Genes-SYMBOL
Caption: Top hit genes.Numbers of mutated regulatory elements per gene.(XLSX)  Click here for additional data file
Genes (51): WNT9A, DPP10, CEBPZ, ALB, HUS1, MYH1, TTC39A, TNFRSF13B, UNC13D, TAC4, MORC2, FLI1, NRXN1, EPHA4, ABCC2, TXLNB, LECT2, NCOR2, DOCK2, LRRC38, ECHDC3, TSPOAP1, METTL3, AQP7, BSG, HMG20A, CALCOCO2, MAP2K1, EXOSC8, TRPM5, MFSD11, DLST, ESRP1, PYHIN1, ISCU, LAMA5, GET4, PCSK2, SFTPD, NDUFS1, MRPS27, ADGRF5, AK9, CD22, DISP2, NPEPL1, NOP56, PTPRK, IL32, COL6A2, SLC26A9

Column: pone.0174032.s007.xlsx-Top_Hit_REs-Nearest_Gene
Caption: Top hit regulatory elements.COSMIC SNVs in the most-hit ChromHMM regulatory elements.(XLSX)  Click here for additional data file
Genes (6): TERT, TTC17, OR13C2, ZCCHC14, ZDHHC8, NBPF3
